Paper: PMC1197136
Gene lists read by software from the paper's tables and supplementary files (Rummagene). Names were converted to human gene symbols, whatever the organism studied; row order is not kept.

Column: gni131.nxml--Transcription_factor
Caption: to 8 different transcription factors (AP-1, c-Myc, CREB, CRE-BP1, CTF, E2F, E2F-1 and HIF-1) (**Table 2**)  Description of transcription factors binding sites, whose activity was experimentally proven, represented in the group of human promoter sequences composing the Mixed signals benchmark datasetAP-1c-MycCREBCRE-BP1CTFE2FE2F-1HIF-1
Genes (5): ATF2, CREB1, E2F1, MYC, SETD2
